Gene lists read by software from the paper's tables and supplementary files (Rummagene). Names were converted to human gene symbols, whatever the organism studied; row order is not kept.

Genes (11): ACSL4, ALOX15, ATG5, ATG7, FTH1, GCH1, GPX4, MAP1LC3A, NCOA4, SLC7A11, TFRC
Column: DataSheet1.docx-0-Gene
Caption: Click here for additional data file

Paper: PMC8866854
